Paper: PMC6501224
Source: Rummagene, which extracts columns of genes from supplementary tables. Genes are given as human symbols even where the study used another organism, and not in the table's order.

Column: 8465030.f1.xlsx-Sheet2-Unnamed_1
Caption: Table S1: summary of the sequencing and the read mapping of the model and Rg1 groups. Table S2: list of the up-/downregulated DEGs in comparison of Rg1 vs. the model. Table S3: sequences of primers for RT-qPCR  Click here for additional data file
Genes (273): PRLH, CEP290, NUF2, ELL, CREM, ALAS1, DDIT3, HSP90AA1, DHX58, TIPE1, JMJD6, MYOM1, PASK, HSPA2, DIAPH3, HSPA13, DDX52, UNC5C, MTHFD2, GGT7, WLS, AMD1, PRDM8, CUX2, HSD17B7, ETF1, AMBP, HSPA8, NR4A3, AMER2, AHNAK2, CCL4, ATOSB, STBD1, CSF3, SLC9A2, ID3, MOB3C, COL27A1, RELT, F3, TMEM171, PARD6B, SERPINB6, MARVELD1, VWA5A, INHBA, CYP4F22, HOXB13, DNAJA1, HEBP1, THSD4, M1AP, LPAR2, EFNB1, HSPH1, ZFAND5, PPARG, PARD6A, FANCA, CD83, THBS1, PTCHD3, GABRR3, CCL20, NET1, TERF1, NEBL, CRYBB2, TTC8, CSRNP1, UBXN10, MFSD2A, MBNL2, OCSTAMP, MEPE, NR4A2, GPBP1, RALGDS, MCAT, EPHB1, KCNJ2, CD109, ANGPTL4, TBX21, PDE6B, TLE4, RAB7B, RIPPLY2, SEBOX, TNFRSF8, EEIG2, IKZF2, MAP2K6, TNFAIP3, FABP4, F2RL2, CNTN1, HSPD1, TMPRSS2, PIK3R3, GALNT18, GPR137C, DNAJB1, IER5, BTG2, KLF11, PROSER2, CREBZF, TMEM100, FERMT2, TIFA, C2CD4A, SLC25A25, MYO7A, HMOX1, KLF8, KCNJ4, KAT2A, MSC, GFRA2, PDLIM4, SH2D1B, RAB3A, SDC2, PLEKHF1, BPHL, DMP1, MTRF1L, EPHA2, JAKMIP2, CENPO, IL10RA, MNX1, BAG3, BMP8B, EPHB3, SPEF2, NR1D1, ABHD14A, MAFF, SPC24, TUB, OTUD1, NKX6-3, HAUS3, MAP2K3, NKX3-2, DUSP5, TRIB1, TNFAIP2, SQSTM1, POU2AF1, MAP3K7CL, RSPH10B, NXNL2, NES, NEFL, HAO1, MXD3, ROM1, CXADR, CENPE, SLC25A37, ITPKA, KCNJ5, HSPA4, MME, FOXRED2, TMEM254, HPD, MMP1, DNAJB5, DNAAF6, TSPO2, SLC35E4, GPR183, RIOK3, CYP8B1, PDGFA, FOS, PPP1R42, OR8D4, DNAJA4, HSPB8, RND3, GDF15, NOCT, TM4SF19, CDC42EP4, TRPV1, PCDH19, KHDRBS3, JDP2, XKR6, EEF1A2, ATR, SERPINB1, SPP1, KIAA1614, NAV1, FREM1, BHLHE40, RGS7BP, SH3BP4, DOK1, ZFAND2A, RASGEF1A, EDA2R, INTS14, RASGEF1B, TLR4, CKS2, STEAP4, LMBR1L, PPARD, CPXM1, FTO, BCAR1, SLC6A8, TP53INP2, ALDH1A3, MCM9, AIFM3, CSF1, FIGNL1, JUN, DUSP1, PTAFR, PTF1A, ATG101, PLIN2, PITPNM3, CDKN1A, SEMA3F, SLC16A3, B3GNT4, ATF3, ACOD1, PCSK1, EREG, NUAK2, LMOD1, BRF2, PCDH8, RNF24, HOXA5, TRABD2A, EGR3, FRZB, GALNT9, ADGRG6, NRN1, PIM3, RAB11FIP4, UBB, CA13, BAIAP2L1, DSCC1, IGDCC4, DIO2, TNFRSF6B, DUSP8, ECE2, PTGER2, LYPD1, C1QTNF6, RGS2, ABCB11, KLHL35, ARSH, KDELR3, SVOPL

Column: 8465030.f1.xlsx-Sheet3-Table_S3_Sequences_of_primers_for_RT-qPCR
Genes (16): PASK, DSCC1, PPARD, RELT, AIFM3, JUN, MAP3K7CL, TNFRSF6B, TNFRSF8, TLR4, AMBP, FOS, TRPV1, EDA2R, FTO, PPARG
